Paper: PMC10019919
Gene lists read by software from the paper's tables and supplementary files (Rummagene). Names were converted to human gene symbols, whatever the organism studied; row order is not kept.

Column: main.nxml--Gene_name
Caption: method, genes with the top 15(MCC Score>9.1 ×1013) were selected as hub genes ( **Table 1**)  15 hub genes were selected by the MCC methodCOX5BCYC1NDUFA2NDUFA8NDUFA9NDUFB10NDUFB7NDUFB9NDUFS6NDUFS7NDUFS8NDUFV1UQCR10UQCRQNDUFA11
Genes (15): COX5B CYC1 NDUFA11 NDUFA2 NDUFA8 NDUFA9 NDUFB10 NDUFB7 NDUFB9 NDUFS6 NDUFS7 NDUFS8 NDUFV1 UQCR10 UQCRQ
